Paper: PMC4538831
Gene lists read by software from the paper's tables and supplementary files (Rummagene). Names were converted to human gene symbols, whatever the organism studied; row order is not kept.

Column: supp_gkv646_nar-00633-h-2015-File008.xlsx-2A-Unnamed_1; supp_gkv646_nar-00633-h-2015-File008.xlsx-2B-Unnamed_1
Caption: SUPPLEMENTARY DATA
Genes (116): AIRE ALX1 ALX4 AR ARID5B ATF2 ATF4 ATF6 BACH2 BPTF CDC5L CREB1 CRX CUX2 DBP EBF1 EP300 ESR1 ESRRA FOSL2 FOXA2 FOXD3 FOXL1 FOXM1 FOXN1 FOXP1 FOXP3 FOXQ1 GATA4 GATA6 GFI1 GFI1B GTF2I GZF1 HES1 HIC1 HIF1A HLF HMX1 HNF1A IKZF1 IKZF2 IRF7 JUN KLF12 KLF4 LMO2 MAFB MAZ MECOM MTF1 MYB MYBL2 MYOD1 MZF1 NANOG NFE2 NFE2L1 NFE2L2 NFIL3 NFIX NKX3-1 NKX3-2 NR1H4 NR3C1 NR6A1 NRF1 PATZ1 PAX2 PAX4 PAX5 PAX6 PAX8 PBX1 PDX1 POU1F1 POU5F1 POU6F1 PPARG PRDM1 RBPJ REST RFX1 RORA RREB1 SOX17 SOX2 SOX5 SP1 SPI1 SPIB SPZ1 SRF TBP TBXT TEAD1 TEF TFAP2B TFAP4 TFCP2 TFDP1 TGIF1 TLX2 TOPORS TP53 XBP1 YY1 ZBTB14 ZBTB16 ZBTB18 ZBTB6 ZEB1 ZNF143 ZNF148 ZNF384 ZNF423
